Source: Rummagene, which extracts columns of genes from supplementary tables. Genes are given as human symbols even where the study used another organism, and not in the table's order.

Genes (41): ABCA13 ABCA3 ABCB9 ABCC3 ABCD4 ABCC2 ABCG5 ABCB6 ABCB7 ABCD3 ABCA12 ABCC12 ABCA5 ABCB8 ABCC6 ABCA4 ABCC10 ABCG2 ABCB5 ABCC4 ABCG4 ABCD2 ABCA7 ABCB1 ABCB10 ABCD1 ABCC9 ABCA9 ABCG1 ABCB11 ABCC8 ABCC1 ABCC5 ABCA8 ABCB4 ABCA6 ABCC11 ABCA10 ABCA2 ABCA1 ABCG8
Column: membranes-15-00020.nxml-Table_A1-Protein

Paper: PMC11766626
